Source: Rummagene, which extracts columns of genes from supplementary tables. Genes are given as human symbols even where the study used another organism, and not in the table's order.

Genes (43): PSMD1, PSMG3, SKP1, PSMC5, PSMD10, PSMF1, PSMD14, UBC, PSMD3, PSME3, PSMD9, PSMD2, PSMC1, INSM1, PSMA1, EP300, PSMB2, PSMB3, PSMA7, PSMC2, PSME1, PSMC4, UBB, PSMD6, PSMA3, SNW1, PSMD13, PSMA5, PSMD7, PSMG2, PSMA2, ARX, PSMB7, FOXO1, PSMB5, PSMD11, PSMA4, PSMC6, PSMB4, NKX2-2, PSMC3, PSMB6, RBPJ
Column: jci-135-195267-s108.pdf-5-Unnamed_0

Paper: PMC12646676
